Paper: PMC10003758
Source: Rummagene, which extracts columns of genes from supplementary tables. Genes are given as human symbols even where the study used another organism, and not in the table's order.

Column: ijms-24-04682.nxml--Transcription_Factor
Caption: have improved understanding of the contribution of these transcription factors in different pathological conditions (**Table 1**)  Summary list of the roles of SP/KLF transcription factors in various hepatic diseases. (Abbreviations: CCL4: Carbon tetrachloride, CSE: Cystathionine gamma-lyase, EMT: Epithelial-mesenchymal transition, HCC: hepatocellular carcinoma, HFD: High-fat diet, HSC: Hepatic stellate cells, HULC: Highly upregulated in liver cancer, MALAT1: Metastasis Associated Lung Adenocarcinoma Transcript 1, MMP-9: Matrix metalloproteinase 9, NAFLD: Non-alcoholic fatty liver disease, NR0B2: Nuclear receptor subfamily 0, group B, member 2, PCNA: Proliferating cell nuclear antigen, PGC-1α: Peroxisome proliferator-activated receptor-gamma coactivator (PGC)-1alpha, PON1: Paraoxonase-1, PPARα: Peroxisome proliferator-activated receptor α, Ras GRP1: RAS guanyl-releasing protein 1, RYBP: RING1 and YY1-binding protein, SREBP-1c: Sterol regulatory element binding protein-1c, TERT: Telomerase reverse transcriptase, TGF-β: Transforming growth factor β, Twist2: Twist Family BHLH Transcription Factor 2, zDHHC7: Zinc finger DHHC-type palmitoyltransferase 7). Arrow symbol ↑ denotes increase, ↓—decrease and →—connection between two eventsSP1SP3KLF2KLF3KLF4KLF5KLF6KLF8KLF9KLF10KLF11KLF13KLF14KLF15KLF16
Genes (15): KLF10, KLF13, KLF3, KLF5, SP3, KLF15, KLF2, KLF9, KLF4, SP1, KLF6, KLF8, KLF14, KLF16, KLF11
